Paper: PMC6006563
Gene lists read by software from the paper's tables and supplementary files (Rummagene). Names were converted to human gene symbols, whatever the organism studied; row order is not kept.

Column: 12957_2018_Article_1375.nxml--Node1
Caption: hub genes ILK, PARVA, COL4A2, ITGB1, and ITGA5 were significantly downregulated in LUSC (Table **6**)  Expressing profiles of six hub genesMean ± SDPARVAILKCOL4A1COL4A2ITGB1ITGA5
Genes (8): COL1A2, COL3A1, COL4A1, FN1, ITGB1, PARVA, TGFB1, TIMP3

Column: 12957_2018_Article_1375.nxml--Node2
Caption: hub genes ILK, PARVA, COL4A2, ITGB1, and ITGA5 were significantly downregulated in LUSC (Table **6**)  Expressing profiles of six hub genesMean ± SDPARVAILKCOL4A1COL4A2ITGB1ITGA5
Genes (9): COL1A1, COL1A2, COL4A2, DCN, ILK, ITGA5, ITGAV, LUM, MMP2

Column: 12957_2018_Article_1375.nxml--Unnamed_0
Caption: hub genes ILK, PARVA, COL4A2, ITGB1, and ITGA5 were significantly downregulated in LUSC (Table **6**)  Expressing profiles of six hub genesMean ± SDPARVAILKCOL4A1COL4A2ITGB1ITGA5
Genes (6): COL4A1, COL4A2, ILK, ITGA5, ITGB1, PARVA
